Paper: PMC9241446 (part 17 of 50)
Source: Rummagene, which extracts columns of genes from supplementary tables. Genes are given as human symbols even where the study used another organism, and not in the table's order.

Column: DataSheet_1.xlsx-Supplementary_file_1-Unnamed_35
Caption: R-packages limma (28) and clusterProfiler (29) respectively. The gene set libraries for GSEA ( **Supplementary File 1**)  Gene set library for GSEA  Click here for additional data file
Genes (1252): SLC3A1, RPS20, XPA, NTMT2, TBL1X, PRKCI, IL12B, CYP1B1, SLC38A9, FBXO43, PIGZ, PRKACA, CCN2, ADRA2B, TBC1D1, LARS1, CD14, ABL1, ATP6V1C2, CCN1, UBE4A, CD38, BMP10, OTUD7B, RICTOR, ADRA2A, CPNE3, ECHS1, HCK, RXRB, TNPO1, CNGA3, RAB5A, GABRR1, TWF1, JAK3, RNF115, UBC, PRKACB, TAOK2, FKTN, RAD54L, MYB, FZD4, LXN, KIF5A, DHX36, SYT8, PSMD4, GNG5, NEUROD2, KCNH1, NELFE, CUL2, DAPK1, CDH4, GCLC, NLRP6, HARS2, TOR1AIP1, SOCS4, LALBA, HDAC7, NLRC4, SEC31A, DNAAF11, RBBP4, PIP5K1A, OAZ1, PDGFB, CRH, CAPZB, RMP64, PAK3, FGD3, BMP8B, DGKK, HNF4A, CDH2, RPL5, GHRHR, CCKBR, CDKN2B, MIF, TRPM2, ACBD5, STX3, FASTKD4, CBR1, EHMT2, MT1HL1, GPC5, CYP2A6, POPDC1, EPRS1, PIK3R1, JAM3, PAK4, DLG4, MARVELD2, PNKP, MYOC, ANK2, HECW2, ALOXE3, TIPE2, CCNB1, CRACR2A, SMAD7, LMAN1, CCDC88B, PPP6R3, ERCC4, GNB3, NDUFB5, ANKRD1, RNF135, CCL14, HSD17B3, TRPM7, PPIAL4D, TEX15, HMOX1, CST1, NFKB2, ALOX15B, SRPK1, CPT1A, FLCN, DHRS2, STK4, HOXD3, AGPAT1, CXCL1, NUP37, ADCY9, NHSL1, IRAK1, NPM1, DAXX, CTSG, PSMD5, DRD5, NKD1, NUP88, FYCO1, SPAST, USP17L24, SART3, BMPER, MICAL2, ELOVL4, STOX1, EFNB2, CCND2, MBNL1, OR1I1, MFSD2A, ATP1A1, CLEC3B, ITGA2B, KNG1, CD34, TCF7L1, SLC39A5, S100A8, ANKLE1, TMEM127, TBX20, MBOAT1, ATP5PD, HECW1, NRK, WWTR1, SNX33, A4GALT, IER5, PNN, TOB2, GUSB, C2CD4A, RASSF1, E2F2, STK32A, SDC4, DHFR, PHACTR4, MARVELD3, PABPC1, HEY2, PSMD9, GABRA5, HERC2, FEN1, KCNJ2, NEUROD1, CSNK1E, SYVN1, KRIT1, FZD5, SWI5, RIGI, KANSL1, LAMC2, PCSK5, INPP4A, TONSL, EEF2K, NKX2-5, TENM2, CDC27, NETO1, NLRP7, AKAP5, SASH1, DUOX1, CORO1C, BTC, UCP3, UHMK1, USP47, MT-CO2, VIL1, FOXO3, S1PR2, GDF3, SCP2, BCAN, NRN1, ST3GAL2, AKAP6, PDE4B, PRNP, DPT, RNF31, NDUFA9, MAP2K4, ARHGAP44, PRKCZ, SLC4A7, TANK, TPM1, AKT2, PAIP1, GGT6, LRRTM4, STK38, SHC2, HMGB1, FLT3LG, DGKZ, RPL29, ASL, SOCS2, PRKCE, FADS3, MUSK, HEY1, PSMD8, STX12, CYSLTR1, ALG5, NELL1, SLC8A1, TERT, OR6B1, ZNF304, CRKL, HLA-DRB5, SNCA, CREB3L1, CPB2, STAT5B, CDC26, ADRA1D, PDCD10, FANCI, SLIT1, SREBF2, PATL2, TNF, OIP5, TPR, HTR2B, DRD4, AARS2, CHEK1, SMARCAD1, OR4N2, NOX4, DAPK2, PLK1, CTNNB1, TBC1D16, PPP1R1C, ST14, FLOT1, STAP1, AKT1, DLG5, KCNH2, PMAIP1, TOB1, PLA2G4E, PDGFC, SIRPA, RANBP2, GRM2, MAPK3, SLC41A1, ADAMTS12, INPP5K, RASAL1, HRG, SLC38A2, CALHM1, KCNJ3, GPRASP3, EPHX2, CPLX4, TRPC5, SETX, CD300LF, POLL, UBE3A, TIMP4, ARPC4, SUDS3, ERI3, SLC26A1, IGSF1, RPA1, SCN3A, SQSTM1, ATP6V0A2, STAT3, CLASP2, PSMB10, POP7, ACSF3, MED12, PDIA3, DCPS, AIP, FFAR2, PLCE1, BIN2, GLI1, ATP5F1B, PIPOX, SESN2, SCP2D1, GDF7, UCHL5, CALML4, UBB, SPDYE16, RAD50, MYC, RELN, UBXN2B, NR1I3, PPP1CC, NCK1, TSLP, GSK3B, CDK5RAP2, MCM10, ATP7A, SRSF2, GABARAPL1, POLK, RARS1, ARHGDIA, ST3GAL6, POLR2G, FGR, RNF19A, ADCY7, ACER3, RBM4, ATP4A, PPFIA1, CDC42EP2, AGPAT5, SLC8B1, ROPN1L, FOXJ2, ARHGAP6, PCYT1A, LAIR1, KCNV1, TNFSF18, TNFSF13, EIF2B2, RPS27A, LIPF, MTMR7, HIF1A, KIF5C, NEK7, FCGR3B, LBP, ACE2, VPS4B, COL13A1, CLU, PDK4, EXOSC9, GPN2, EHBP1L1, CBL, SRSF1, CLTC, DAB2IP, DSTN, ST8SIA6, PERP, GNG2, LAMP1, CXCL16, INPP4B, LIMS1, RALA, PAQR7, NOC2L, GCKR, TRPC6, DHX37, SLA, NDE1, SLC6A18, NR1D2, SLC22A17, ADPRH, TRDMT1, FIS1, PSKH2, MRPS15, JAK2, PITPNM1, RAB21, VPS4A, SPARC, CSPP1, EGR3, CDCA8, FTMT, SEC61B, RBBP5, SRSF9, JSRP1, GNG7, AHCYL1, DRD1, DIS3L2, NTMT1, SUPT5H, NEU3, COX16, SNX2, PSMD1, MAPK7, CHST6, TNFSF10, HPGD, SLC4A1, DPP4, TRAF2, RIPK2, AAAS, GALNT11, SAP30BP, MAP4K2, ICAM1, IFT56, PMM1, BACH1, PLAA, PACSIN1, SCFD1, CPA1, ANPEP, GCDH, PMS1, MASTL, SULT1A3, NR0B2, STN1, CACNG4, MACROH2A2, ATP1A4, NRAS, PSMA4, FABP3, TAS1R2, CDH1, OGFOD1, C1GALT1, SUMO1, SCAMP5, MAP2K1, GRIN2B, INS, CDK5RAP3, FSCB, PRKCA, RAB15, NCKAP1L, CACNB2, ARHGEF12, POGZ, FLRT2, AKR1C3, DLL1, MT-ATP6, NIPAL4, H4C4, STAG1, SCNN1A, PGF, PIK3CG, IGF1, MAP2K3, USP51, PLLP, ZIC3, RET, FBXL22, CUL5, CDHR2, PBX2, ADCY4, HLA-B, ADCY2, SAA1, PSMD3, FAM78B, CDKN2D, ACTC1, IGF2, RNF152, RGCC, HMGCL, BUD23, ITGAV, MYLK, INO80, AGPAT3, ALCAM, BCL10, CENPE, ABCD3, SYNCRIP, POLR2L, GML, INCA1, VNN1, MAP3K5, PGLYRP1, PDLIM5, GBP1, PPARGC1A, SLN, AFAP1L2, CREB3L3, ALOX12, NTSR2, HOXD11, TNFRSF18, RAB6C, CST2, HSD11B2, PLA2G4F, TK1, RBM38, CCAR2, ZNF268, SHOC2, DLG1, CLTRN, ATP6V1C1, FOS, MDH1, APBB2, PSMD2, AIF1, GREM1, RTEL1, LRRTM3, PARD3, B2M, NEDD4L, RELT, EXOSC2, NRCAM, CFAP46, ZNF746, CTSS, MGAT4B, AMELX, TGFA, LBR, ZRANB3, MST1R, VNN2, DLL4, RPL17, HES1, NODAL, ACTB, GATA3, DLG2, ANKRD33, ADGRA2, TIRAP, FADD, POLD1, CFD, RNF4, SERTAD1, SMAD5, LMOD3, RSF1, ALDH7A1, SLC6A8, IRF9, BAK1, NKX2-1, FABP4, MAP2K2, SULT1C2, BOK, BCL2L11, DDX5, PTGDS, MEF2C, DVL2, TCF7L2, RPS27L, GRIN2A, ARHGEF10L, GLP1R, GOT2, MESP1, PYCARD, GSPT1, NDUFV3, GDF5, NSDHL, MAP1LC3B, IL12RB1, HYDIN, PRKCG, ERBB4, RAB3IP, ABCA2, ABCA1, CCL3, SNRPD2, C1QBP, RPS6KB1, GDF2, CTNND1, FUNDC1, PMM2, FCER1A, FA2H, ADIPOQ, ADAT3, AP2S1, MYH13, NUP85, TOP3A, UGT1A5, LONRF1, PGA3, PQBP1, SETD2, YES1, CCND1, VPS37D, NOD2, MAP1LC3A, MEF2A, IDE, LONP2, NOP16, CCR5, PGM1, MAGOH, NRDC, HTT, AURKC, ACADVL, AKT3, CAMSAP2, FCHO1, GAS2L1, SOCS5, NKX3-1, POC1B, CDC73, SMPD4, TSPYL2, ZFYVE1, ASIC1, PARD6G, RPL30, F2, ERCC2, PDCD11, BMP3, INPP5F, GLB1, HSD17B6, SNX16, LMOD1, SLC22A15, POLR2F, PLD1, FZR1, BCAS3, CTSD, WSCD1, PTK2, FUT7, WNT6, CERS2, ECT2, TMEM14A, CUX2, THG1L, SDSL, E2F1, SLC9A1, CXADR, SLC12A7, HIF1AN, MTM1, BAIAP2L1, DGAT2, RPS2, DIS3L, HTR2A, MRPL24, NLRP5, DDX3X, EPC1, NTNG1, ITGB1, FGB, KIF14, PDCD4, CLIC2, CASP9, MFGE8, LRRC38, SPR, LOXL2, SASH3, ADIPOR2, SLC27A2, PIWIL1, PCNT, ENPP1, SOD1, RNF111, SCARF2, GBA1, ALDH3A2, UBE2L6, CEP250, SLC7A14, HK1, MYT1L, PC, PRMT3, MAP2K7, STIL, RAB10, SIAH1, MICALL2, CEP57, KDR, CPNE1, SGCZ, PIGY, RPL38, GALNT9, VPS18, NPSR1, PIK3R2, MCF2, ANK3, GPR84, TESK2, CKS1B, NELFCD, PROK2, BASP1, JAG1, TBC1D15, BCL2L1, OSBP, CD3E, EPHB3, PARN, MADCAM1, PKM, SALL2, CLDN1, PREX2, NUP153, MICU1, PDLIM4, GOLGA2, PLA2G4D, TOM1L2, LONRF3, MXI1, SPOCK1, THY1, JADE1, ARV1, MYH7, PTCRA, GTPBP1, PGM2, SNU13, PPP3CC, MFN2, RBM14, FPGT, BMPR1B, SESN3, APOBEC1, NOG, GADD45A, HOXA5, SKIL, PIK3R3, NXF1, PDCD6, NKAIN4, CNST, MYO9A, TRIM5, BDKRB2, ALOX12B, CHN1, SLC9C1, ENO2, NEDD8, ZRANB1, DUSP29, INHBB, NDUFV1, NUGGC, APOBEC3G, PROX1, VPS53, H1-2, XPC, MYO5A, CCL19, SULT1E1, ANKRD53, SLC25A23, DPYSL5, S100A13, HNRNPA1, CHAC1, ATP6V0D1, RPL18, BGLAP, RNF114, ERAL1, RPS19, ZFPM2, HEYL, SERPINF1, HLA-DPA1, PLA2G4A, PSMD7, AURKB, ATP10A, DTD1, VAMP7, SYT3, YWHAH, MCL1, GIGYF2, WNT11, KLF11, ZIC1, SH3BP4, NXF3, PAK1, SLC1A3, RORA, SELP, PITPNC1, ADCY3, SLIT2, CDC50B, KIF5B, CREBBP, EME1, CALM2, SAMD15, APOH, TM7SF2, BABAM1, RAB11A, PRKAG1, PEMT, CENPC, FOXO1, BLOC1S3, GMNN, EPSTI1, TOMM20, POLR2K, EP300, SPAG5, CXCR4, ZFP36L1, GEMIN4, DMD, EGFR, C4B, WNT1, MAP3K7, CHORDC1, COG2, CXCL3, ST3GAL3, CYRIB, HAVCR2, RAE1, NGFR, TENT4B, FZD7, HOXA1, RNF208, NOL6, ALKAL2, OSBPL1A, NLRC5, DPYSL3, PPEF1, ACSM1, FGF10, FGA, ZSCAN10, ORC3, EXPH5, FGF23, NKD2, LIN9, LDHC, GADD45G, C1QTNF4, PRKD2, PARK7, WNT10B, SEC14L2, PRKD1, DVL3, AADAT, VPS72, PLK2, S100A10, INHBA, SHCBP1, SAMD14, CFB, TNFSF11, TDRD7, PSEN1, NEU4, RPTOR, HSPA13, PSAP, TNFRSF6B, NTRK3, DHX58, ATF4, STX2, HSPA14, PHLDB1, RREB1, CRYAB, NUP155, PTPA, TBC1D14, MRPL33, HSP90B1, LPO, TP53BP2, SCN1A, GSTO2, EME2, IL21, CHST14, MYL11, CREBL2, PAPSS2, EXOSC5, ZNF580, ACACB, CTBS, CD3G, STRIP1, EPB41L2, IDI1, PAK2, INSR, DHX9, FLVCR1, IFNB1, OMA1, OTOF, DHX35, GRK2, NFKB1, ZFPM1, GPC3, PDK3, GSK3A, STAR, ETS1, NUP43, TNFRSF10A, S1PR3, DENND5A, TTYH3, TNNC2, RPS3, NDUFB6, CASC3, RAB1B, PRDX1, CD81, PPARGC1B, LSM11, PPP3CA, PRKCB, EHD3, CHEK2, STAT2, ATP6V1G3, TGS1, CCNF, SAP18, JUND, RBPMS2, SIRPB1, ISG15, BET1L, FANCF, RPS15, GTF2H2, MAP1LC3C, SEMG1, COASY, GLS, NEURL1B, GPER1, ABTB2, TRAT1, IRAK3, ADCY8, GPNMB, RIPK1, E2F5, RNF8, CDKN2A, LRRK2, ATP1A2, TERF1, PTH2, NPRL2, RAB6B, EXOSC4, CD2AP, ST3GAL1, DMAC2L, SULT2B1, RAB26, SCAP, ME3, RB1CC1, CREB3L4, YY1, RAP1GAP, DISC1, ERBB2, NLRP9, CDC42, EXOSC3, IGF1R, APOC3, TNFAIP3, PSMD6, SMAD6, AHSP, ANXA8, RHBDL1, TFG, WNT7A, SSX2IP, AQP1, GNG8, NUDT11, XRCC3, CD36, ATF7, PPARA, METTL1, CFI, JARID2, FZD10, PIP4K2C, GPLD1, DOCK10, HMGB2, AKAP13, RBM5, PGK2, CCR7, MFN1, ADH1A, VSTM2A, BAIAP2L2, PPP1R2, TMOD3, ABLIM3, CLASP1, MTHFD1L, SMAD3, RAD51AP1, ATP6AP1, DRD2, PRKX, STX17, TRAF6, RAC1, MTERF3, AKR1B1, NOXO1, OCEL1, LGALS9, NCSTN, CPT2, RPP14, DSP, RNF213, TP73, LCE3D, RAD18, GRB2, MIP, WNT4, DVL1, WNK2, AMIGO1, IL12A, RAB11FIP5, EXOSC6, SMAD4, TRIM6, C2CD4D, KNTC1, NEFL, SCN7A, SMARCC2, PRKCD, RUNX1T1, TAF2, DSCAM, RNPEPL1, BRCA1, SYT7, MTMR9, SEH1L, APH1A, RAB25, HCN4, EP400, BTK, FLRT3, PSMB5, F2RL1, BICD1, CA5B, SSH1, C4BPB, CIB1, CDH8, MGAT4D, PTPN23, UXS1, CFH, YKT6, LACTB, CTTN, PIP4K2A, APP, SHH, RRS1, PPBP, ATXN2, CACNG5, SFRP1, CSNK2A2, SNTA1, ASCL2, UNC119, GBP5, PIK3C2A, APELA, TMEM9B, OPTN, CAPN1, MT-ND2, SLC11A1, NUP188, CYP26B1, PLA2G3, CD80, SLC38A4, ADCY6, SF3B3, E2F7, NBL1, CIITA, ZFP42, CEP290, SETMAR, AURKA, ELANE, RAB11FIP4, KIR3DL2, AMER1, HLA-F, ORMDL3, PTK2B, PPP3CB, FASLG, SLC22A5

Column: DataSheet_1.xlsx-Supplementary_file_1-Unnamed_36
Caption: R-packages limma (28) and clusterProfiler (29) respectively. The gene set libraries for GSEA ( **Supplementary File 1**)  Gene set library for GSEA  Click here for additional data file
Genes (1176): FADD, FLRT3, UBASH3B, USP18, MSX2, ADCY6, PYURF, CRHBP, SH2B3, TAGLN2, TLR3, KCNJ1, CD34, CDC73, MED25, NQO1, SERPING1, MRPL34, NKX3-1, PDCD10, PLD1, SACK1A, CAMKMT, CREB3L3, TRAPPC12, ITGB3, JAK2, GLMN, GALNT14, TALDO1, CEP70, NHERF1, HEXB, RAD51AP1, GRIN2B, PRNP, PNPO, PCGF2, USP36, SF3B4, PBLD, FGA, PEX26, PIK3C2A, SMAD4, NLE1, MRPS7, RPL11, SIX3, AKT2, EHD1, ALOX15B, MAP3K6, EVPL, SRP19, MRGPRE, ADCY2, HTR2B, NCDN, MLXIPL, NLRP7, BAG5, PDGFB, DLL4, MIS18BP1, LDHB, EPGN, OR10K1, CYP1B1, STAP2, ERCC5, FDXR, STX10, OSBPL2, HCRTR2, SOX17, IRAK3, GATA3, CKS1B, ING2, CTSS, PSMD7, ADAR, CHEK2, ATIC, SPOP, ZNF703, SLCO1B1, ELOVL5, DUSP10, EFNB3, PLCG2, TRPM4, RASIP1, PSMD5, TNFSF11, MST1R, KIF3C, ATP6V0A2, MTA3, RPL15, FANCC, PREX2, GRB10, NOD2, ASB11, STK26, NFYA, FUOM, RFFL, SOCS5, PMM1, YTHDF1, NTHL1, RPS17, VARS1, PRSS3, ATOH8, ME1, FTL, ADCY9, ZNF268, NIBAN2, TRIO, NODAL, OCLN, SOST, UTP20, EXOSC8, ABL1, PAK3, HMCN2, FANCE, TBCD, ANK3, CSN1S1, CCL2, PRMT6, TNFAIP3, NEK2, TBP, LRATD1, TMSB4X, RLBP1, SLC16A3, LGALS3, WNT4, LEMD3, ECI1, SLCO1B3, TGFBRAP1, BCL10, PPT1, BCL2L1, EXOSC1, NEDD4L, SETD2, GABRA4, GADD45G, TSPYL2, PIP5KL1, CLCN4, EXOC6B, PLA2G4F, PIP5K1C, TNFSF18, SGPL1, RSPO1, BIN2, SCN3B, RXRB, HEXA, PBX1, RAB6C, SREBF1, PAQR8, NOTCH1, CHORDC1, EXOG, CHEK1, GDF2, PLA2G4B, CDK20, NR3C1, WLS, RELN, HNRNPU, PRKD2, RIPK1, CCDC88A, NPY2R, ARPC4, HSF1, TNFRSF10B, NECAB2, BATF2, UBXN8, JADE3, NPM1, TLR4, CDC23, ERBB2, NGFR, SNCA, LGALS9, S1PR5, SPP1, NRTN, PIK3R4, DRD2, VTI1B, RAD9A, FMR1, ITGAV, UXT, WNT2B, SMPD4, CCR7, STAT6, HLA-G, HACE1, SNW1, FGF23, TMEM204, ZFYVE1, NMT1, FOSL2, ADCY4, SLA2, SLC25A42, DHX58, MRPL28, PLA2G4A, ACTB, ST8SIA3, TERF2, GTSE1, NSD2, ESRRB, DCANP1, SPRTN, PLA2G4E, SP100, CHD7, IGSF5, KLK5, POLR2D, ACAA2, MTERF4, SFRP1, ESM1, NIPBL, DUSP19, NPHP3, ACAT2, S1PR1, AKT1, CASP4, SPAG5, MYLK, CST2, NTRK2, WNT10B, PRKCE, SURF6, CTSZ, TIMM17A, IFT54, LPCAT1, CALM3, MECP2, GNG8, ENO3, LCE1C, EGR1, NOG, GFI1, NTRK1, PIK3R1, BBS4, TNNI3, TRAF6, PPAT, RAB39B, COMP, SESN3, HMOX1, OXTR, WNT10A, MAPKBP1, MAF, INPP5K, FKBP1B, NWD1, GPR183, SF3B1, CST11, DVL2, GSTO1, B4GALNT2, CHRM2, SELP, RNF4, KPNB1, YY1, AZU1, USP47, RNF111, TPM1, TSLP, SSH1, ADRB2, VPS11, FFAR2, ST3GAL2, LYAR, PC, FAT4, PLK3, C3, CDC14B, ZFP36, MTA1, BOC, INSR, CHUK, ROCK1, GATM, PLEK2, RBPJ, TRPM2, SASH1, OCSTAMP, MICALL2, KCNH3, UIMC1, ARHGAP35, CERS1, CLTB, HMOX2, XRCC5, MAGI2, MLYCD, SCCPDH, DHX9, TAF1C, SLC22A17, TNFRSF6B, TBX1, CCDC88C, EIF2B5, HFE, HPRT1, DNM1L, NHERF2, DRD3, POTEE, CXCL5, WIF1, CAPN3, TRIM25, WASF1, XYLB, FGG, MAGT1, CSNK1D, ATP6AP1, SMAD2, NLRP8, SNRPD3, PSMD2, SLC11A1, FGF18, CD93, CA3, DLG1, UBA1, TOPBP1, FRAT1, PGK1, CCT5, NUP62, DDR1, VPS18, HLA-DRB1, HMGCLL1, SPOCK2, FUT9, POLR2L, WDR59, MAP4K2, PRKCB, FOXF1, ATP1A1, SLX4, PADI4, SNRPB, ACLY, SLC26A11, COL11A1, STX4, ICAM2, CLPX, DMPK, RIGI, INS, NR1H3, ST8SIA2, EVL, CAMSAP3, CXCL2, CDH7, CD36, RPS27, SKIC8, RPRD1A, TRIM27, SLC6A6, TP53, BID, GRM6, TFIP11, IGF1, RBM8A, STAM, TOPORS, NUP153, ATP8B3, APBB1, SIRPA, GTF2I, BRINP1, SNX9, TPPP, ME3, RAB29, PRKD1, SH3BP4, NUMBL, AMACR, FGFR2, MBP, CD79A, HIRA, RASD2, DMRT1, ASAP3, GATA1, SEMA7A, RACK1, SOX9, DOLK, CDC26, ZIC1, MAP1S, KLF10, CREBBP, CTSH, KHSRP, SASH3, ARPC2, SNRPD2, CDH2, NELFE, JPT1, ITGB2, SLC38A1, MYC, VPS37B, CST1, FOXO1, PCBP2, ENO1, SAA1, CDYL, DDOST, INO80, MVB12B, GET4, H3C1, KRIT1, ABHD12, ADCY8, CEL, SMAD6, CALCB, USP30, SYT3, PTPA, GNB2, KDR, SLC9C2, PSMD3, TFF2, BBS7, AURKA, SAMM50, PAK2, PRKCD, MSR1, DMAP1, NEK4, CMTM3, NPAS2, FZD10, BNIP2, XRCC1, PAQR3, SYT2, GOT2, LNPK, CSNK2A1, POM121, RPA1, CCL19, PIAS1, XPA, CHSY1, CBL, MRPL3, VPS13C, NOCT, LSS, MT-ND2, FGFR4, ATP6V0B, PDE4B, CHST14, ELFN2, HMGCR, HSPG2, ZDHHC14, CLN3, DLG3, TPX2, RAD18, CFI, UBE4B, MAGOH, ADRA2A, CYP4F12, SLC38A3, SLC6A15, DRD5, CDC42EP5, ITLN1, MAP3K7, POPDC1, FEM1B, RGPD4, IL6R, OAZ2, PNMA3, SRPK2, VIPAS39, E2F2, PYCARD, PTK2, ACE, PNP, CHST4, RASGRP1, CAPZB, HSFY1, APOBR, WNT1, ELAPOR1, CASR, ARAP2, SGF29, GCNT2, S100A8, MT-ND4L, RAG1, ICAM3, CCL3, CRKL, MEF2C, CCL13, PODXL, POLD4, MAP4K1, CDKL5, SYT7, MAPK1, IFI16, GABRE, KCNN2, NLRP3, LEO1, THY1, ANKRD53, SETX, CYP8B1, TEKT4, MAP2K5, GPC6, TTYH1, NUP43, FGF21, HERPUD1, CLCN2, F2RL2, CAT, GSPT1, PLPP3, PSMD6, PGAM2, EPHB2, PROK1, RPS27A, CREB3L4, GDI1, CASC3, UBE2L6, METTL1, NUDT16, EPHA10, STRA6, SOCS1, PROS1, AKT3, CEP120, BRCA1, NOX1, CIB2, ANK2, BACH2, PLK4, APOL2, BABAM2, MICAL2, SMAD3, SOX4, DHX30, TIMM8B, HNRNPA0, ABRA, CASP8, ACKR1, FLRT1, HK1, GRM8, ANK1, RPS23, LAPTM5, LPAR2, GPLD1, BEX2, SCN9A, REG3A, ZNF205, AP3S1, TNFSF12, DHX38, RACGAP1, ACER2, LEPR, IER3, RPL19, PARN, RPE65, HSPB1, E2F1, MRPS12, PLA2G12A, POLD1, GDF6, SYNPO2, THOC5, EXOSC9, GPBP1, EYA2, BRCA2, COX4I2, TERF1, DDRGK1, CTNND2, CST4, GRM5, SGCG, IQCK, BMPR1A, TGFA, NKAIN4, QRFPR, RPL41, PGM1, ST3GAL3, FGF9, HES5, MAN1B1, PAK6, NTN3, PKD2, ACSM2A, BTRC, AGPAT3, SPRED2, PIK3R6, ZAP70, CASP12, ATP5F1E, NBR1, NRCAM, KCNMB4, MBL2, CFAP46, EXOSC4, DVL1, FASN, GCSH, SLC22A5, FGF22, IRS4, FUT6, CERS4, OMD, PARD6B, CALM2, UBE3B, PLCE1, GNG7, PRKCA, KIF13A, CASP3, GRIN2A, ADCY3, CALML5, NPBWR2, TNPO3, SAMD3, C2CD4B, TRIM44, EIF3H, CCAR2, ADRB1, TSPAN6, ASPDH, HGF, KDM1A, MICALL1, DEFB103A, RCHY1, PAK4, MTHFD1L, STAT2, EGFR, EME2, CALML3, CHMP2A, THBS1, CACNB3, RGP1, RPS27L, IFNL1, PSMD1, FLOT1, SCN1A, NOX5, ABCA7, LAMP2, ANGPTL4, CLASP2, EXOSC2, PIAS4, CDKN2D, OAZ1, SPTLC2, CD80, PPARGC1A, EIF6, CDC45, DTD2, CTSW, GPR75, CDH5, AWAT2, IFNL3, ZNF19, GLI3, DHX32, TNF, OGFOD1, CITED1, HK3, MED14, TRPC3, IGFBP2, PPBP, MS4A1, NMUR2, IDH1, BCAP31, NUP88, MIB1, RBPMS2, SNX6, PARK7, PLN, FDPS, NRDC, RAB35, RILP, HERC2, RIOK3, ADH7, GPAT2, MAP4K3, YWHAE, SOCS3, TREML2, MAVS, RPS3, CCNYL1, PPP3CB, MANBA, HNRNPA1, ADIRF, HES1, TIFAB, SNCB, INPP5A, FXR2, HRAS, CYP2J2, MYOC, APOE, TIA1, RAE1, ZNF473, IL6ST, SLC5A5, MUC6, GMPPB, LSM10, CDH20, PRKCH, TOMM70, JAG2, LOXL2, JPH3, BAIAP2L2, PLEK, PPIAL4C, DTX4, RTN4, FUNDC2, HSD17B7, NUGGC, DRD1, COL6A2, AGAP2, VNN2, MC2R, CBS, SGSM2, ELAVL1, IP6K3, SYT11, ZMYM1, LIPC, UBE2NL, HABP4, JAG1, RHBG, TBC1D12, SMAD7, CCKBR, DDX20, MME, SLC22A4, CBFA2T2, ATXN2, TOB1, SEMA6A, ADD1, COL16A1, HPS4, BSN, MAP1LC3B, ERCC1, CEP97, DLL3, WWTR1, TWIST1, HSD17B8, PDCD6, FCER1G, MT-ND4, CREBL2, CCND2, MYL6B, POLD2, RNF7, ANKRD1, TCF7L1, DCP1A, SPPL2C, DAXX, NIBAN1, SHH, SC5D, PTP4A3, TMED2, ATF4, TCAF1, SYNGAP1, ATP6V1H, GHRHR, NOS1, BPTF, SOD1, KMT2A, KIF14, STX2, WASHC1, IRAK1, CRYAA, ADAM9, ARHGAP40, STX17, PCK1, TRPC1, BCLAF1, SAMD5, AKR1C3, GHR, SLN, CCND1, PSENEN, AIP, SELE, PTGR3, KLC2, RAB6A, ZFYVE28, GAPDH, NUDT1, ADAMTS9, RBBP4, RBM14, KLF2, MARK2, PRKAG2, ALOX12, PMVK, ACADVL, TP63, SULF1, BTG2, PRKCI, INPP5F, OTOA, ARHGAP12, FUT8, NUCKS1, CDH1, GDF5, CLASP1, TNFSF14, ZNF385D, NCLN, LZTS1, NPRL3, TRPC7, PITPNM2, RABGAP1L, SMARCAD1, PSMD9, MMP21, ARAF, RNF6, CSRP3, JPH2, C5AR1, RANBP1, TTN, GADD45B, ATP6V0C, TIGIT, HIKESHI, GRB2, BMP2, RBM15B, DPYSL4, TERT, SLIT3, DCST1, CHAC1, COX6A2, NUP160, PDE10A, ARHGEF12, SELENOI, NFKB1, RAB15, SLC17A1, CLIC1, MVB12A, RNF114, PRSS37, YKT6, RPL39, PROX1, SLC39A7, TENT5C, RFK, CEP290, CACNG5, PSMA5, RPS16, PLTP, MLH1, CLN8, METTL16, ADRA1D, WNT7B, ATP12A, FZD5, BNIP3, MFN1, STAT3, PSMD8, RAPGEF6, CCL5, CCL26, SPARC, STK38, EXOSC5, CFB, UBB, RPS4Y1, TARS1, MPZL2, GNGT2, MAP2K1, IGF2, IL12A, CDC27, NT5M, DPYSL3, NEUROD1, POM121C, PABPN1, KLF4, NXF2, MYH10, PLK2, SNRPD1, KCNJ3, PIP4K2B, ACACB, NTN1, AQP7, MTMR8, TUBG1, ZBTB38, ICAM1, MBD4, CNST, FGF8, PGAM1, SLC2A13, CEP72, CCDC183, ADGRE2, DAG1, STX5, ATG5, SVBP, UQCRB, PRG3, ACACA, RTEL1, NDUFV2, TRIM24, KRAS, PHKA2, ADCY7, C1QBP, PPP6R1, SCIN, FLT3LG, BMI1, NFE2, OR8B12, PTPRK, CLCNKB, RAN, CREB3, CDK5RAP2, AGPAT4, MT-CO2, LBR, ST3GAL4, ESYT1, CYP2D7, DLC1, RPL17, TCF7L2, ALDH3A2, AIF1, PIN1, CPNE1, IL17RA, SORBS1, LRP1, NKAIN1, TOMM22, ESR1, TAB3, IGF1R, SCX, PSMD4, TIMP3, XRCC3, MCL1, PAK1, SETMAR, FIS1, CXCL6, TNFRSF13B, CARD10, LONP2, AGPAT2, BRD2, CAPN2, PRKACB, IGFBP5, PLK1, MSX1, EZH1, TDG, ATP5PF, PPP6R3, GYS2, RAB13, PDXP, SERPINB2, ATP1A4, TP53BP2, ARC, ELANE, SLC9A9, PARD6A, RAMP2, HELZ2, NKX2-1, IFNGR2, SLAMF7, IFT140, BCAS3, LHX1, ADRB3, ING5, MAT1A, AMER1, NOP58, AFF2, RHEB, PRKACA, CREB3L2, COL12A1, KLF11, RIMBP3C, CISH, PDGFA, STK39, EPHB3, PDIA6, HSPD1, CLU, GLUL, PRKAA2, SUFU

Column: DataSheet_1.xlsx-Supplementary_file_1-Unnamed_37
Caption: R-packages limma (28) and clusterProfiler (29) respectively. The gene set libraries for GSEA ( **Supplementary File 1**)  Gene set library for GSEA  Click here for additional data file
Genes (1164): PAEP, EMG1, CBS, ATP6V0E2, MLC1, SELE, MAP4K3, MPV17L, POLK, MYOC, CTSH, BIRC3, DYNC2I1, FGF10, ZNF148, HDAC7, HLA-DPA1, KIF5B, NSF, IKZF1, PIAS3, WFS1, CETN2, SLC6A14, NDUFV1, SYVN1, PSMD9, MINK1, MRPL42, WNT4, COX15, WNT11, H4C6, GRB2, POTEF, MRPL2, ATG101, IFNW1, EYA1, NUP153, ANK1, CHEK2, ADCY7, APOBEC3F, SLC2A1, CENPC, UBE2L3, ARHGEF18, EPB41L2, STAT5A, DLG1, ACACA, PARK7, CXCL1, LYN, RAB11FIP1, MAGT1, HES5, ROBO1, PCK1, NPL, RAE1, PPIAL4A, PLA2G4E, IRAK3, SETX, NRXN1, PSMD3, STX4, SETD2, RNF4, FGD1, VMA12, MRPL39, NXF3, SREBF2, FBXO44, CCL15, CSNK1D, EDNRB, DHX36, LCE1F, PIP4K2C, SLC26A3, NEK2, LCK, SH2B2, RPL35A, NKX6-1, NLRC3, PERP, CD34, PIGY, TRIM44, FOSL1, MCM3AP, ACTB, STX7, RPL39L, PDIA3, SLC67A1, MID1IP1, ARID4A, RXRG, EIF2B1, MUC6, SRR, PCSK9, SNX6, CYP4F2, RPRM, POLR1H, C5AR1, CEP72, COMMD7, MEAF6, TANK, PCNT, MVB12B, ST14, PRKAA1, ADCY8, TNFSF10, GLRX2, FRY, ITGB2, SCN3B, FLOT2, EPM2AIP1, RASGRP4, ZNF143, XRCC2, NKD1, CCDC88B, ERCC8, ACKR3, TBC1D17, GLIPR1, MAP2K3, HYAL1, PPARGC1A, RPS27A, METTL3, LAMP3, GATA3, PSMA2, MAPK1, PHB2, PLCE1, NTHL1, FZD2, VPS37B, CHST15, PLK5, CD3D, RNF6, CFB, CPB2, SFRP1, PTK2, DRD2, UGT1A8, FCSK, METTL21A, GRM5, SLC25A16, PARD6B, MASP1, CDH6, MBD4, PHAX, TNFAIP3, TMED2, SNRPD2, NTSR2, LBP, LEF1, HSPD1, ELANE, TRA2B, UIMC1, HARS1, DVL3, SCN2B, MACROH2A1, TENM3, ARHGAP35, WNT1, MEF2C, GPLD1, E2F2, SLC17A3, USP1, GGT5, AP2S1, RANBP3, CXCL5, NCK1, DEFB114, TPM1, MYD88, SAMD9L, PNPLA8, LMAN2, TIMM50, PLEKHJ1, GDF1, PSMD6, TNFRSF19, BMAL1, IFT74, HSP90B1, DCST1, APCDD1, PSEN1, PFKM, SMAD1, DNER, DHX32, ISG15, RGPD4, MAT1A, TBC1D12, ELAPOR1, TFB2M, CLP1, PRNP, IFNB1, SMG6, SNW1, DAB2IP, SALL1, ECI1, BTN2A2, DLG5, ATP1A1, CLU, GLRB, NOS1, NLRP8, TIMP3, MAGEA2, UBXN2A, PEX11A, PLA2G1B, DUOX2, SNCA, XRCC5, ST3GAL4, STX6, IGFLR1, CPXM2, TCAP, POM121C, FGF23, NR1H2, WNK1, NUP88, ABCA7, CRYAB, NUS1, CRKL, NRBF2, NOS2, ARHGEF16, ADAP2, HK2, LSM11, ARHGEF11, MCEE, VPS4B, CCR7, PRKCQ, WWP1, AMDHD1, ROCK2, ATP1A3, EVPL, E2F8, PLCB2, SLC11A1, FLOT1, PROX2, SPAG9, PLS1, MYC, MAP2K1, CD3E, RCC2, RBM15B, CST11, IGF1R, SNX4, PTPRK, PMAIP1, ADSS2, ACSM2B, SUPT5H, DHX38, PLS3, VPS18, GTF2A1, RLN2, TBXA2R, COL11A2, HPGDS, ATP5PD, ADCY6, POU3F2, H2AC8, S100A10, RAD9B, ZRANB1, ST18, YY1, FTH1, FZD3, HPSE, ACTC1, MSX1, HOXA1, DYRK3, MT1HL1, SRSF2, DOCK11, NCKAP1L, PRDM16, ITPR2, B2M, SPOCK3, TNFSF11, UVSSA, TGM1, ENO2, BACE1, NLRP6, CXADR, TERF2, PLSCR1, SYNGR3, SCUBE3, JAK2, MAP9, EIF2S1, SWT1, CATIP, TSLIG3A, HOXA7, PHKB, VCP, SOX4, IGFBP5, NSD2, PER1, OR1D4, CREB3L1, C1QBP, TRAF2, STAT6, SMAD6, RGCC, PSMD1, LRRTM3, CLN3, ARRB1, RAB29, SH3PXD2B, SMAD7, ACAT2, PDE6B, IL10, ADRA1D, PRKACA, TBX21, ASTL, PDIA2, PLA2G4C, EFNB2, PAK3, BRS3, INSL3, IL6R, POM121, FDFT1, HES1, AOX1, AMER1, TSC22D3, CA5A, HOXA5, KCNH2, EXOSC9, SEMA7A, PDGFB, SLC38A9, IGF2, KCNJ2, ZNF706, PPP1CC, CTPS1, DRD1, CSRP1, ADCY4, UBC, APC2, RXFP1, SDR16C5, TMTC2, WLS, CR2, ADAMTS9, CCND2, UNC119, DNM1L, PPP6R1, ST8SIA4, PCYT1A, PPP4R4, SULT4A1, POLR2H, JPH4, G0S2, PLK1, CPNE3, MLLT10, MYBPH, GADD45A, PSMD4, FLT3LG, STAM2, B3GALT1, SMC5, ADRA2A, PSMB6, PYCARD, CSNK2B, CYP7A1, SPTLC1, GDF2, CPNE1, PAXIP1, RCAN1, IFI30, AKT1, TMEM102, GRM7, PAK5, FCGR3B, UTP15, DAZAP1, FXR1, F7, DCAF13, MCL1, POLD2, THSD7B, RIPK1, MAGI2, BECN2, COG1, SH3BP1, PIEZO1, MAP3K5, MRPS2, TWIST1, CREB3L2, PTK6, YWHAQ, NEU1, PLCZ1, KIF1B, MRPS34, KDM7A, ZNF385C, BCL2L10, RPS26, KIF6, PTGIS, AGAP2, HOGA1, FGR, NCOA3, COX4I2, GLB1, PF4V1, NFKB1, SYT1, ADCY3, NDUFV3, RECQL4, EGFR, FASN, RAB13, NLRP5, RPL18, ARHGAP27, GPC5, SIAH1, FGFR3, CEP57, SLC22A31, NDUFB5, PON1, CALM3, B3GNT5, CREBBP, C1QTNF3, MRPL22, NTRK3, FOXF1, GATA4, OTX2, NUDT5, STAC, SLIT2, TOMM34, BRCA1, C2CD4C, ANKH, PKHD1, ADIPOQ, LAMTOR5, FADD, PHLDA3, PIK3CG, TRIM68, STX5, LTO1, RNF115, WNT3, PTGFR, SEC31B, MAPK7, CX3CL1, SNX3, CDH3, NLRP4, MYH10, CHUK, WNT3A, NELFCD, VASH1, CREB3L4, PNPLA4, CASP8, ZNF16, MICALL2, ADAM17, CDC42EP4, ITPR1, CLCNKA, NEFL, FOXO4, OTUD7A, FABP9, PIK3R2, KLF4, PCSK5, COL12A1, DMTN, ANGPTL3, PRSS3, RBM3, IL12RB2, BMPR1B, DAB2, ZSCAN10, ATP6V0A1, LRP4, PPP6C, SGCD, PRMT7, NUMBL, ABCD4, IFI44, DDX47, SLC13A1, GTF2H3, ATF5, PRKCG, GNG8, BAAT, ATP8B1, PSMD8, VIL1, PREX1, PQBP1, KHSRP, GNG2, BRD2, ECI2, EGR1, SLC30A8, SLC18A1, INO80, RABGAP1L, SEMG2, PPP3CC, WWTR1, NTSR1, ACAA2, SLK, LPCAT2, E2F1, NPM1, EXOSC7, TP53INP2, DYNC1I2, NUP205, ANGPTL8, CCND1, VTN, TBK1, RAD50, ADD1, FGA, CD180, SLC17A6, SRGN, TNN, LYPD6B, HTR2B, NUP85, SPOCK1, ALS2, KNDC1, PODXL, TOPORS, LY6G6C, GNG7, SOCS2, GDF7, ADAMTS13, STAT2, APOC1, ARHGEF12, PAQR3, FIGNL1, AWAT2, GPER1, ACSS2, BTBD9, CDC42, CREB3L3, SLC11A2, SNX2, CST1, STK17A, FBXL22, DAG1, FBXL2, AGPAT4, HSD17B3, SKIC3, ROCK1, PACSIN3, PAG1, CDC73, NT5E, ADSS1, SPPL2B, SOX17, CCL2, P2RY11, TNK2, PIP5K1A, HSPH1, RNF8, POLR2D, CNTF, PLK2, HDAC4, COX19, ICOS, ERCC1, ISG20, HERPUD1, SPIRE2, CTSL, MAPK3, IFI16, MET, CDC23, PRKD1, LOXL3, EXOSC1, YWHAH, TIMP4, SQLE, DIAPH1, AGPAT5, SLC12A2, ADH4, ATP2C2, SCGN, INPP4B, STMN1, ASCL1, RIPK2, ITSN1, SLC3A2, PLAAT3, DMP1, KLHL40, TIMM44, RPS14, TBX1, ITGAM, ITGAV, XYLT2, OR10AC1, KLC1, MTERF4, CD14, PIK3R1, PSMD5, NKX2-1, MPDU1, SLAIN2, WTIP, DMD, MYH11, SMYD1, POLD1, DVL1, NOX5, TBC1D8B, PPIAL4F, ALOX15B, VAMP8, EPRS1, APBB1, PADI3, KLK4, ITGB3, MUTYH, FIS1, CHAC1, KLF14, PRKD2, FIBP, LARS1, NUP155, MC1R, PBX1, AAMDC, MAP2K4, LRRC3, MXI1, ANK3, ARG1, S100A12, DYNLT2B, CACNB4, GAA, CCDC85C, POLD3, TEKT5, NDUFV2, TEX14, AAAS, SLC25A41, RPS6KA6, MYL12B, SLC39A6, ASIC2, GADD45B, ITPR3, GDPD3, TFPI, ARPC5L, CAMKMT, CYP1B1, SEC14L2, PDCD10, PRTN3, NPHP3, MYBBP1A, NXF1, EIF4G1, TNNI3, STOX1, IGF1, TBC1D13, SLC12A7, KIF5C, CDKN2A, STX3, SYT2, RNF152, ARPC2, ANP32B, IL23R, RECQL5, SLC38A6, CKAP5, TAF4B, PLAUR, DAXX, MAMLD1, PAQR5, TCF7L2, TST, RBM11, CD8A, STAP1, ANKRD2, WNT10A, DUSP28, SPN, MAGOH, PIN1, PCID2, TOMM22, KCNMB1, HDAC8, GZMB, C1QTNF1, OPHN1, OASL, ARHGAP40, TBL1X, LEO1, BLK, TAF9B, IFNL3, ABTB2, CHAC2, PLK4, NR0B1, ADORA3, PDGFA, SDC4, RFFL, FZD9, PRDX3, RPA2, MAP3K8, RORC, MACROH2A2, SLC5A5, BAK1, SNX27, RAET1E, BRK1, SCX, NIPBL, DPYSL3, SERPINF2, GDF5, PICALM, ST3GAL3, INSR, STAT1, PRKCB, MBIP, KCNV1, ECT2, APOH, FLRT3, PSMD2, AURKA, SRSF1, ZFPM1, RXRA, CCL3, TLR3, EPC1, PPP3CA, DRD3, HMGN5, RNF168, TK2, CNEP1R1, HK3, INTS3, HLA-C, RBBP7, CHST7, MIF4GD, TNNI2, PSMA6, CSF1R, AKT3, NUDT16, IL17RC, CAMP, EYA3, PSAP, ANK2, SMAD3, TXK, REG1A, SLC9A1, P2RY8, MT-ND1, CDCA3, MTA1, SAMD5, PRKCZ, PDCD11, EZH2, NLRP3, BAIAP2L2, SSH1, BMP8A, GPRASP1, FANCF, ABCA1, OPN1LW, ZFP36, NDFIP2, CDH1, TK1, ADCY2, NRAS, SEMA3D, ATP6V1C1, GCM1, CLASP2, RANBP3L, SLC6A8, GOT1, NDUFB10, USP30, LRRC3C, DCAF6, ATP5F1B, NOG, CUBN, SRMS, PPP1R27, SELENOI, SDK1, PRKCE, IL4I1, SNF8, NMUR2, PAK2, GTF2H2, FUNDC1, MAP3K20, BMP15, RPS3, KCNE5, CNST, PRKCA, PRKCD, PORCN, NEK7, VASP, FGB, SPTBN1, WDR59, QTRT2, RBBP4, TP73, CYP4F22, ATP6AP1, PLAA, RAC1, MMUT, GSK3A, DLL1, SCN5A, DRD5, DHRS3, RRP7A, TRPC4, CCNB2, JCHAIN, VASN, XBP1, ABL2, TNC, ALDH7A1, BABAM1, TPX2, UBB, APOE, RTP5, SIX4, PRKX, IFT172, COBL, IRS2, DHX37, LRP6, CCKAR, NIBAN2, CUL3, LEMD3, ACADL, DUSP26, TIMP1, NR1H4, LCMT1, CAPN2, FANCG, NEUROD1, ERBB4, GALNT9, BCO2, HNRNPA1, RPL15, CYBB, BRCA2, FSD1, SEMA5A, UCK2, BOK, PRKCI, ACER1, OR14K1, LGMN, SLCO1B3, IL12B, SYT6, TAB2, BATF3, DDIT4, LMNB1, GSTT2B, ALDH3A2, RPL6, SLC39A7, ALKAL2, CYP2D6, KCNH4, PLPP3, PKD2, SPEN, ERBB2, SGSM1, TMED3, KIT, ENOSF1, CCDC183, ZMYM2, ATP6V1G2, AGER, NPC1L1, AKR1C4, RDH12, RRP36, VPS11, NOL3, TP53BP1, MFN1, MBNL3, DCPS, PCSK4, PRIMPOL, GGT1, ACACB, GMFB, KIF3B, CHP2, LLGL1, ERAP1, MAP2K5, COPZ2, SDC1, NUDT10, EGR3, F2R, RPL19, TGS1, HRH3, WNT7B, AR, RASAL2, MYL12A, PPM1F, LDLRAP1, CISH, DOLK, OMG, NKX2-5, SRI, NTF3, LBR, LONRF1, CDC27, TMEM119, CBLC, UHMK1, FKBP5, ITGA2B, PTEN, NEU4, SULT2A1, STX12, TWNK, TNF, AURKB, TBC1D14, RASIP1, VPS16, TOMM70, CCL5, MPV17, PGLYRP1, SLC39A8, PACSIN1, WASF3, PIP4K2B, CCL8, VPS13C, H2BC18, MAP2K2, GATA1, RPP40, AURKC, PAK1, UBE2E2, RPL3L, TRIM28, RUVBL1, CFAP54, NR2F2, CD22, MAP3K7, HIF1A, SOCS1, PIWIL1, CTSB, TDRD6, HRAS, ARHGEF7, MYB, SYK, IP6K2, HEXB, ELMOD1, SCIN, PDIA5, ST3GAL1, RPL14, EPHX1, TERT, ZNF264, CST2, NUP107, SLC19A1, SLC22A4, CHORDC1, TPP1, LGALS9, ALG5, GCH1, BCL2L2, ADRA2C, RAB6A, PTGES, CCNB1, PEMT, PRKAR2B, KAT5, SHMT1, BIRC7, AKT2, CCL25, GFUS
